Paper: PMC8322528
Source: Rummagene, which extracts columns of genes from supplementary tables. Genes are given as human symbols even where the study used another organism, and not in the table's order.

Column: fncel-15-704344.nxml--Gene_Symbol
Caption: and TGFBR3, are located on chromosome 1p/19q and are low-expressed in 1p/19q codel LGGs (**Table 1**)  Positive correlation between copy number and mRNA expression of immune-related genes mapped on chromosome 1p and 19qJAK1JUNKIR2DL4LCKLHBLILRB3LTBP4MIAMPLNFKBIBNFYCNPPBNR1H2NRASPAK4PIK3CDPIK3R3PLA2G2APLAURPRDX1PSMC4PSMD8PTAFRRBP7RELBS1PR1SDC3SORT1TGFB1TGFBR3TNFRSF14TNFRSF1BTNFRSF25TNFRSF8TXLNATYROBPVAV3VCAM1
Genes (38): ANGPTL3, TAFA3, FPR1, CGB5, HDAC1, CSF3R, CORT, C5AR1, C5AR2, HCST, BCL10, ARTN, CXCL17, CCN1, GPI, IFNLR1, FCGRT, CDC42, EDN2, GMFG, IRF3, CSF1, HAMP, BMP8B, BMP8A, ANGPTL7, IL11, FLT3LG, CBLC, CGB7, CD79A, ISG15, AKT2, FPR2, CLEC11A, INSL5, BCL3, GBP2

Column: fncel-15-704344.nxml--Gene_Symbol_1
Genes (38): NRAS, MPL, PLAUR, TGFBR3, MIA, LHB, KIR2DL4, NFYC, JUN, VAV3, TYROBP, RBP7, TXLNA, LILRB3, NPPB, TNFRSF25, PSMC4, RELB, S1PR1, SDC3, PSMD8, LCK, NFKBIB, PIK3R3, PAK4, VCAM1, TNFRSF1B, TNFRSF14, JAK1, LTBP4, PTAFR, NR1H2, SORT1, PRDX1, PIK3CD, TNFRSF8, PLA2G2A, TGFB1

Column: Table_5.XLSX-Geneappend3-Symbol
Caption: List of immune-related genes mapped on chromosome 1p and 19q  Click here for additional data file
Genes (1361): IL9, CGB7, PSMD11, SEMA4G, ELN, BMPR1B, RARA, PI3, TRIM5, PPP3CC, NRAS, LTBP1, CX3CL1, JAK1, TNFSF14, IL9R, FPR1, BPIFB2, SEMA6C, GNAI1, TNFSF15, HJV, CHP2, S100A1, PSMD14, OBP2B, UCN, SCG2, WFIKKN1, IL36A, PTH1R, ITK, JUND, CAMP, GALR3, MMP9, FSHB, IRF9, RXFP1, RETN, ACTA1, TINAGL1, DEFB116, LMBR1, ADAR, ISG20L2, GREM2, CALCRL, LYN, PSMD4, APOBEC3F, CRP, NR0B1, AVPR1B, LAT, PTGER4, TLR8, PIK3CD, CXCR5, CXCL3, DEFB124, NR1I2, HTR3D, KRAS, CCR3, TNFSF10, APOBEC3A, BECN1, CRHR2, FGR, SERPIND1, FAM3D, SPAG11B, IL33, NEDD4, BLNK, FLT4, NGF, PSMC5, PTH, SEMA3F, OLR1, AP3B1, IL1B, IL18RAP, CBLC, PAK4, PDGFRA, SDC3, NCR3, PIK3R5, CCL3, CD40, IL1A, CSF2RA, S100A11, RXFP3, SEMG1, KCNH2, TNFSF12, FURIN, CXCR2, ARG2, MX2, CD19, CTF1, TEC, MARCO, ARAF, ACVR2A, DEFA1, TRPC4AP, TAFA1, TAFA3, MAPT, MAPK8, CCL3L1, FSHR, IL17F, CX3CR1, PIK3R1, ESRRA, SEMA3A, S100A12, EDN3, DUOX2, TNF, TRAF3, TPT1, IL4, CGB1, GAST, TNFRSF1B, CD28, CCL8, IL36B, PSMC2, ZAP70, SPINK5, FABP5, S100A9, GZMB, KIR3DL2, TNFRSF13C, NR5A1, FABP12, SEMA3B, CMTM3, NR2C1, LCN6, PSMB8, CSF3, RBP2, JAK2, CYSLTR1, CDNF, OPRD1, GMFB, IFNA7, KIR2DL5A, IFNAR2, LCN1, PRF1, SLPI, PML, NR1H2, DEFB128, INSL6, NR2F6, FGF23, POMC, CDK4, CST4, DEFB126, PRLHR, IGF2, OXT, ANGPTL3, ZYX, CYLD, MMP12, S100A7, CTSG, TCF7L2, PSMD8, CBLB, SPP1, PAK5, FGF9, INS, CNTF, UBXN1, HBEGF, TOR2A, PMP2, NR1H3, PPIA, KIR2DS3, BMP5, AKT2, LHCGR, OSTN, NFYC, TNFRSF25, TNFRSF8, TNFRSF10B, IFNW1, PSMD3, C5, FGF21, APOM, GIPR, IGH, UCN2, SEMA3G, BMP3, ACVR2B, KLRC2, CSF2, DUOX1, IL21, LCN8, CXCR6, ADIPOQ, CCL1, GPR17, CSHL1, HNF4A, PRTN3, GIP, HSPA1A, TNFSF9, NCK2, RXRA, AEN, JAG2, SLC29A3, HLA-DRB1, DEFB125, IFIH1, NFKB1, CCL24, NOX4, BID, IL5RA, MYDGF, NFAT5, CLEC4M, FGF1, PAK6, MC1R, NOX5, NOD2, NEO1, IL17RE, TMSB10, DEFB107A, CXCL16, PNOC, TMSB4Y, HRG, SH3BP2, LCN10, S100A16, CCL11, DEFB127, IFNL3, TNFRSF13B, SYK, PRKCG, PTGDS, DEFB106B, GNRHR, VEGFD, CXCL1, GCG, EGFR, HGF, NODAL, HLA-DPB1, ULBP3, IFI30, IL10RB, ACKR1, TNFRSF10C, BPIFB4, FGF17, CXCL8, INS-IGF2, CCL27, PSMD1, LCN2, PSMD13, PF4, RXFP2, IL32, S1PR2, BMP7, CD22, CTSS, CMTM6, OGN, APOH, STAB2, PIK3CG, MASP1, TNFSF13, RABEP2, TNFSF4, ADIPOR1, SEMA5B, GPHB5, TNFSF8, HLA-DMA, ITGAV, MC4R, RNASE3, KIR2DS1, PTGER1, GH1, INHA, NFATC3, COLEC12, GHRH, PLAUR, SHC1, IFNB1, FLT3, VEGFC, IL2, ESRRB, NFATC2, S100A13, VIPR1, GUCA2A, AZGP1, CNTFR, BTC, HLA-DQB1, CD244, BST2, OXTR, CCL28, GDF7, IL15, PROK1, TRIM22, RAC2, GRK2, MICA, PLSCR1, IL12A, TLR4, DEFB121, EDNRB, PDIA3, SH2D1B, CXCL14, ICAM2, CER1, NR4A1, FGF11, HLA-DRB3, GFAP, IL17D, SEMA4D, IL1R1, PLXNB1, LRP1, TGFB2, FLT3LG, KLRK1, APLNR, GRB2, CSK, NPR1, DKK1, NDP, ANGPT4, IL36RN, SERPINA3, SSTR2, BPIFB3, FGF5, COLEC10, TNFRSF17, HLA-E, HLA-DRB4, IFNA16, FGFR4, IL2RG, BMP15, FGF14, VAV3, LYZ, IFNE, IL23R, TMSB4X, MLN, BCL10, CXCL11, MSR1, TGFB3, MET, HLA-DPA1, BPIFA3, IFNL2, PLCG2, KL, XCL2, NFATC1, RARB, CXCL5, IL20RB, ANGPTL7, IL27RA, GPHA2, CCL4L2, IFNGR1, FASLG, IREB2, CD70, CHGB, FABP6, CCL2, PTPN6, PGC, SDC4, SHC4, IAPP, ICAM1, NPY, DLL4, SST, ADIPOR2, SORT1, CSPG5, IL31, HSP90AB1, CRH, CREB1, IGK, CORT, F2R, R3HDML, HTN3, CRABP2, CD40LG, NLRX1, AIMP1, OSMR, SLC10A2, ANOS1, DEFB4B, PPARD, S100A2, CGA, BPIFB1, CD1D, ANGPTL6, MICB, RIGI, CLCF1, RBP4, LTBP3, TNC, HDGFL3, PLXNA4, CLEC11A, IKBKB, KIR2DL4, TNFRSF19, TAP1, C5AR2, SHC2, IDO1, BPI, CXCL13, ULBP1, IL17C, LANCL1, IKBKG, RASGRP3, IFNK, CSF1, PGLYRP3, LCNL1, RNASE2, GHRHR, CCL23, INHBE, IFNA5, FABP4, CCR4, IL15RA, AKT1, IL11RA, PLXNB3, FGF13, KIR3DL1, PPP3CA, KLRC4, TSHR, FGF2, CCR6, IRF1, BRAF, NOX3, CSF2RB, HCST, ACVRL1, IL18R1, FCGR2B, PGF, TAFA5, IGL, ELANE, NR2C2, ECPAS, OPRK1, CCR8, LIMS1, RNASE7, PCSK1, NPR3, PSMD5, LTB, NFYB, CSF1R, FCER1G, EPO, IL2RB, PPP3R2, SEMA6A, HTR3C, ROBO3, PTGS2, EPOR, PDYN, IRF3, SOS2, LTBR, DMBT1, NRG1, DEFB107B, IFNLR1, FGF19, OPRM1, JAG1, FABP3, CDC42, NR2E1, ANGPTL2, GPI, UBR1, UMODL1, IL17RD, DEFB129, LILRB3, LGR5, DES, RAET1G, CDH1, NR1D2, FAM3B, PENK, SHC3, AZU1, PIK3R2, MPL, CCL4L1, FAM3C, F2RL1, HSPA4, CRIPTO, ARRB1, PSMD10, CKLF, AGER, WNT5A, ICOS, CGB5, ANGPTL4, FCGRT, INSR, SEMA4F, DEFA3, EPPIN, TGFBR2, NCR2, FABP2, PCSK2, PSMC1, S100B, ESRRG, LCK, KDR, TNFAIP3, EDN1, TAP2, MLNR, IL17RA, LBP, PPBP, HTR3E, CCN2, CSH1, MAP3K8, CXCL17, SEMA4C, GDF9, RNASEL, GNRH1, TLR2, HLA-DOB, TUBB3, ARTN, MIA, ANGPTL5, TYROBP, S100A6, PTHLH, NMB, PLXNC1, IL3, RORA, IL10, IL13RA1, PRL, VIPR2, TYK2, MANF, FGF7, THPO, AMBN, OAS1, CCL14, CD81, S100A14, PGR, CD8B, TMSB15A, ANXA6, DEFA5, BPIFA1, PPP3R1, TCHHL1, FGF3, GDF11, RAC1, TRH, SLIT2, RBP5, PTPN11, DEFB103A, APOD, LTBP4, AGTR1, SEMA6D, IFNL1, AVP, PSME2, ESR2, GDF3, IL17RC, MX1, ADRM1, RFXANK, MIF, SLC11A1, TBK1, IL23A, DEFB110, REG3G, IGF2R, PROK2, DEFB1, CD86, CD247, IL26, SAA1, TGFB1, DEFB131A, SECTM1, NTS, FYN, SEMG2, CCR10, APLN, NR1I3, RARG, DEFB105B, LALBA, IL5, HLA-DOA, IL17RB, NAMPT, RAET1L, HNF4G, CMTM7, IFNA13, SLIT1, CRLF3, LIF, TNFRSF1A, FABP9, PTGFR, NR5A2, IL20RA, CCR5, IL1R2, ULBP2, HTR1A, CGB2, S100A3, ITGB2, SSTR5, CTLA4, NRG4, HLA-DMB, BPIFA2, DEFB119, IL10RA, PGLYRP4, INHBB, MAPK3, CD3G, MALT1, CD1E, PAK1, SEMA3E, PTPRC, PDGFC, FLT1, VDR, BPIFC, TNFRSF14, CMTM2, LGR6, HLA-DRA, EED, PGLYRP2, C5AR1, XCL1, PLAU, CCL16, NCOR2, HLA-G, HFE, NTF4, CCL18, ERAP1, PI15, PLXNA2, BMP1, NR3C2, STAT3, AGTR2, TRIM27, HLA-DRB5, IL38, RELB, DEFB113, GPR33, INPP5D, SOCS3, ACKR3, CXCL12, RXRG, NR3C1, CD79B, NCK1, AHNAK, AMHR2, CD1A, DEFB136, CD209, TNFRSF9, CD320, TSHB, AMH, IFNA21, RAET1E, RBP1, THBS1, ROBO1, IRF5, PTGER2, INSL5, TGFBR3, PLTP, PTK2B, OSM, BMPR2, OGFR, ESM1, TGFBR1, PTGDR, TXLNA, PAEP, FABP7, PTN, RHOA, PPARG, CD3D, TXK, HDAC1, GLP2R, RABEP1, VEGFB, PSMC3, HTR3B, DEFB132, CRHR1, RBP7, IFNA8, TNFRSF21, SKIC2, INSL3, FAS, VEGFA, IFNA4, CTSB, ADRB1, B2M, FCGR3A, ISG20, PRKCA, DCK, IL33R, CCR1, IL36G, NPPA, ZC3HAV1L, FGF10, TLR1, ADRB2, MAP2K1, STAT1, NRG2, GALP, EPGN, NMBR, SBDS, FIGNL2, NR0B2, BTK, TMSB15B, LEFTY2, ANGPT1, LOC105379528, IL24, CGB8, TNFSF11, KITLG, DEFB105A, BMP6, TKFC, KLRD1, ELAVL1, SLC40A1, LPA, HSPA6, C8G, CD74, MTNR1B, TG, GDNF, BIRC5, BCL3, KIR2DL1, TRHR, NRTN, S100A7A, S100Z, EIF2AK2, GSK3B, IL22RA1, TLR7, TACR1, CMTM1, TFRC, A2M, PIK3R3, NR6A1, UCN3, ADM, VIP, LACRT, SRC, PYY, MASP2, PDF, IL12RB1, PRDX2, PIK3CA, IL6, MC3R, PDGFB, SCT, TNFSF13B, IFNA1, TAPBPL, DEFB112, PSMD6, HSPA1L, FGA, DEFB118, MAP3K14, PLXNA3, IL37, HCK, GNRH2, NFKBIA, INSL4, NR4A3, AKT3, HLA-DQA1, PTH2, ESR1, HRAS, PDIA2, SEMA5A, GALR2, KLRC1, AQP9, CSRP1, WFDC2, CRLF2, SFTPA2, LEAP2, DEFB115, ORM1, EGF, CTSL, PDK1, CD4, FCN2, IL34, MCHR1, S100A8, CRIPTO3, CALCB, MDK, PSMD7, CBL, RORC, STING1, HLA-F, PPP4C, FGF4, AVPR1A, FGF8, NFKBIB, FGF6, SEMA4B, NR2F2, IL6ST, EBI3, HSPA5, LTF, IL7R, RLN2, IL16, CD72, PROCR, LTA, NFKBIZ, RXRB, ADM2, SAA2, ENG, RELA, CCL3L3, IL6R, CMTM8, CHUK, FGF16, AR, NOS2, DCD, KIR2DS5, APOBEC3G, UTS2B, IL31RA, PLCG1, CD79A, APOBEC3C, IL22RA2, CANX, IRF7, IL12B, IL25, HSP90AA1, GLP1R, TFR2, PDGFD, SLURP1, INHBA, LCN15, CASP3, SEMA7A, SDC1, BMP10, GRAP2, CCL7, LGMN, HSPA2, AMELX, S100P, PRKCB, NR1H4, GDF10, PDCD1, SOD1, SEMA3D, TAFA4, HLA-B, CRABP1, LHB, NR2E3, CACYBP, MAPK14, BRD8, ADCYAP1R1, IL1RN, QRFP, PGLYRP1, GREM1, CCL17, ITGAL, SPAG11A, CRLF1, IL12RB2, PMCH, STC2, PTK2, CXCL10, DEFB104B, C3AR1, MR1, PIK3CB, FGF18, SSTR1, LCN9, RASGRP1, PSPN, LMBR1L, TPM2, MSTN, TAC1, MAP2K2, CCL25, LEPR, HSPA1B, PLA2G2A, LCP2, SCGB3A1, IL17A, RORB, ACTG1, TMPRSS6, PTX3, IL18, GNLY, IL3RA, CLDN4, BMP4, REG1A, GDF2, CCL5, GHRL, DEFB114, KIR2DS4, TANK, GDF15, BPIFB6, DEFB123, UNC93B1, CCR9, SOS1, NTF3, DEFB104A, HLA-DQA2, TAPBP, TNFRSF4, LIFR, INHBC, TK2, AVPR2, IL20, PTGER3, GH2, GBP2, CHGA, VAV2, ZC3HAV1, GDF5, CD14, DAXX, VIM, ABCC4, CALCR, CD8A, CCL26, NGFR, PDGFRB, UTS2, GRP, CCL15, RLN1, GPR32, PDGFRL, TGFA, IFNA17, LTB4R, RFX5, CCL20, LEP, DEFB108B, ACO1, CARD11, GHSR, TNFRSF6B, FGFR3, IFNA14, APOBEC3H, NR1D1, GAL, TSLP, PGRMC2, NR2F1, ERAP2, SP1, FPR2, IL36R, PROC, LOC102724971, NFATC4, SYTL1, IL2RA, FGFR2, RETNLB, CMA1, PDGFA, NDRG1, CD1C, TNFRSF18, DHX58, OSGIN1, VTN, OASL, BMP2, S100G, NFKBIE, CMKLR1, IL17B, LEFTY1, GPER1, PPP3CB, PSMC6, NRP1, CCK, CCL19, HAMP, EREG, FCGR3B, NFYA, CCN1, CCL21, HMOX1, CSH2, PAK2, AGRP, IL13, ORM2, CTSE, EDNRA, GHR, TNFRSF11B, CXCR3, NOD1, NPPC, LTB4R2, CCR7, PRLH, PTH2R, PLXND1, HLA-A, SEMA6B, DEFB134, IFNA6, BMPR1A, IFNGR2, PRDX1, GDF6, DEFB130A, TIE1, VAV1, CXCR4, DEFA4, HSPA8, ALB, CRIM1, NOS1, HTN1, CD1B, LTBP2, CD3E, IGF1R, BMP8A, CMTM4, CAT, CD48, FGF22, LRSAM1, BMP8B, PLXNA1, FGFRL1, ACVR1C, PF4V1, MBL2, DDX17, HTR3A, GRN, C3, CELA1, CSF3R, SCTR, MAVS, TNFRSF12A, KIR2DL2, ACVR1B, ISG15, CXCL9, LECT2, MC2R, KIR3DL3, ADA2, MCHR2, IFNA10, TNFRSF10A, FOS, IFNG, IL22, GDF1, HDGF, MUC4, TLR3, SLC22A17, CCL4, EDN2, DEFB103B, CCL22, FGF20, PSMD2, TYMP, IL1RAP, GCGR, BDNF, XCR1, IL21R, AGT, SH2D1A, PRLR, RFXAP, KNG1, S100A10, PPARA, RLN3, NENF, CYBB, IKBKE, PSMC4, ECD, JUN, CXCL2, PTAFR, CHIT1, KLKB1, VGF, OPRL1, CALR, ANGPTL1, SOCS1, MPO, NPPB, NCR1, TAFA2, GKN1, KLRC3, RAF1, SDC2, RSAD2, S100A5, KIR2DL3, PTGDR2, CETP, THRA, BACH2, IFITM1, HLA-C, CALCA, IGF1, PLAAT4, MTNR1A, FGF12, THRB, DEFA6, DEFB106A, IL11, NOX1, VCAM1, PSME3, ILK, S1PR1, PRKCQ, CR2, NUDT6, IL19, GMFG, TNFRSF11A, TNFSF18, NRP2, PPY, IFNA2, SEMA3C, CCL13, CMTM5, FGFR1, BPHL, PLXNB2, CCRL2, PSME1, RAC3, IL13RA2, LCN12, TEK, STC1, IL27, IFNAR1, IL4R, TNFRSF10D, CIITA, SEMA4A, AREG, NPFF, CYSLTR2, SFTPD, MAPK1, ROBO2, NRG3, PAK3, LGR4, MUC5AC, OBP2A, NR4A2, HMGB1, SFTPA1, CXCL6, IL7

Column: Table_5.XLSX-Table_5-Table_S5
Caption: List of immune-related genes mapped on chromosome 1p and 19q  Click here for additional data file
Genes (126): NR0B2, FGR, TNFRSF8, TNFRSF4, BCL3, KIR2DL4, PIK3R3, KIR2DS3, CGB8, CDC42, NR1H2, TNFRSF1B, CXCL17, CD79A, MPL, C5AR2, FPR1, KIR2DS1, PROK1, BCL10, TGFBR3, GIPR, IFNL1, FABP3, RELB, PGLYRP1, KIR2DL1, CGB5, TGFB1, KIR2DL3, JUN, FCGRT, GALP, CGB2, IFNLR1, KIR2DS4, HAMP, PTGER3, SDC3, ANGPTL3, KIR3DL3, CGB1, BMP8A, TSHB, KIR2DL2, CGB7, GMFG, ISG15, PSMD8, IFNL2, TNFRSF25, HCST, CD22, TINAGL1, AKT2, IRF3, KIR3DL2, UTS2, CSF3R, PIK3CD, MIA, TNFRSF9, GBP2, GPR32, VAV3, INSL5, SORT1, PRKCG, HDAC1, LCK, C5AR1, PRDX1, ARTN, IL11, PTH2, JAK1, KIR3DL1, S1PR1, PLA2G2A, NRAS, VCAM1, IFNL3, IL23R, EDN2, CORT, PLAUR, NPPB, MASP2, NTF4, TNFRSF18, NCR1, PTGFR, CBLC, GPI, TAFA3, IL22RA1, SYTL1, RBP7, KIR2DS5, LTBP4, NGF, TIE1, CSF1, PAK4, NFYC, FGF21, OPRD1, TNFRSF14, LHB, LEPR, FLT3LG, TYROBP, CLEC11A, NPPA, LILRB3, ANGPTL7, PTAFR, TXLNA, BMP8B, NFKBIB, CCN1, KIR2DL5A, FPR2, IL12RB2, PSMC4, GUCA2A
